Paper: PMC11815418
Source: Rummagene, which extracts columns of genes from supplementary tables. Genes are given as human symbols even where the study used another organism, and not in the table's order.

Column: jitc-13-1-s011.docx-0-Antibody
Genes (13): CD4 CD44 CD69 CXCR6 HAVCR2 HNF1A IL7R ITGAE KLRG1 KLRK1 MRC1 SELL TIGIT
